Paper: PMC3296722 (part 1 of 2)
Gene lists read by software from the paper's tables and supplementary files (Rummagene). Names were converted to human gene symbols, whatever the organism studied; row order is not kept.

Column: pone.0032481.s009.xlsx-Sheet_1_MSC_vs_references-Gene_Symbol
Caption: cells are discussed in details in file S1 and reported in file S3 and **S4**  Results of functional analysis of genes more expressed in both MSC prior to differentiation compared to fully differentiated tissues. The excel file presents 11 sheets: “Sheet 1 MSC vs references” list of genes more expressed in MSC vs. fully differentiated tissues; “Sheet 2 Funct chart DEG>2fold” functional chart analysis results from DAVID of genes expressed >2-fold in MSC vs. fully differentiated tissues; “Sheet 3 Funct cluter DEG>2fold” functional cluster analysis results from DAVID of genes expressed >2-fold in MSC vs. fully differentiated tissues; “Sheet 4 IPA functions DEG>2fold” functional analysis results from Ingenuity Pathway Analysis of genes expressed >2-fold in MSC vs. fully differentiated tissues; “Sheet 5 IPA effect funct >2fold” effect on function analysis results from Ingenuity Pathway Analysis of genes expressed >2-fold in MSC vs. fully differentiated tissues; “Sheet 6 IPA pathways DEG>2fold” list and depiction of pathways significantly enriched (Benjamini-Hochberg P≤0.05) in Ingenuity Pathway Analysis of genes expressed >2-fold in MSC vs. fully differentiated tissues; “Sheet 7 Funct chart DEG<0.5FD” functional chart analysis results from DAVID of genes expressed ≤0.5-fold in MSC vs. fully differentiated tissues; “Sheet8 Funct cluster DEG<0.5FD” functional cluster analysis results from DAVID of genes expressed ≤0.5-fold in MSC vs. fully differentiated tissues; “Sheet 9 IPA functions DEG<0.5FD” functional analysis results from Ingenuity Pathway Analysis of genes expressed ≤0.5-fold in MSC vs. fully differentiated tissues; “Sheet 10 IPA eff func DEG<0.5FD” effect on function analysis results from Ingenuity Pathway Analysis of genes expressed ≤0.5-fold in MSC vs. fully differentiated tissues; “Sheet 11 IPA pathways DEG<0.5FD” list of pathways significantly enriched (Benjamini-Hochberg P≤0.05) in Ingenuity Pathway Analysis of genes expressed ≤0.5-fold in MSC vs. fully differentiated tissues.(XLSX)  Click here for additional data file
Genes (1027): AKR7A2, DECR1, ENO1, SLC46A3, SMTNL2, TTC28, CORO1C, ADHFE1, AMOTL2, FN1, CPQ, RASL11B, SERF2, VEGFC, MTARC2, PKN1, RPL8, ANTXR1, ACTR3, MYH9, SMPDL3A, EIF4B, EIF4G3, PRPSAP2, PSMF1, MGAT4A, COL15A1, IDH2, MUC4, EIF3A, PKM, INS-IGF2, MRPL48, TC2N, ARHGEF1, ALDH1L1, TMEM184C, MESD, GPAM, CMTM5, ORM2, NADSYN1, LGALS3, CCT6A, ATP1B3, AXL, KEL, COPS5, USP53, ALDH1L2, TM2D2, SDC2, KRT8, NARS1, RAB4B, ACOX2, TMEM45B, MCPH1, COPG1, PITHD1, RPS12, AP2B1, ENAH, CCT4, IGLL1, HBEGF, PRRX1, ZNF354A, SLC23A2, TIMP3, MFSD12, FSCN1, ASAP1, KCNQ1, DLL4, COG3, SLC46A1, FMOD, VPS41, PDIA6, EIF3M, EEF1B2, HDAC3, TGIF1, SLC22A15, RPS15A, COL3A1, PEF1, HPR, ABCC4, TNFRSF12A, DDIT4, CEP192, MTPN, GAPDH, IRX3, COBLL1, DGAT1, CAPZA2, NEDD4L, PARP12, C1GALT1, PREB, HLA-DQA2, CCT3, TUBGCP2, SUZ12, ACAA1, RACGAP1, RHOA, SH3BP4, ARL6IP6, ILK, PPIF, LTF, TPM1, CFB, TSPAN1, PRICKLE2, MBNL2, DDR2, IER3, MEST, TEX264, LAMA4, TADA2A, DHX34, LIMS2, SLC31A1, TCF12, FGG, ABR, RPS6KA5, ANTXR2, SUPT5H, ANXA9, EIF4A2, ECI1, MBNL1, PPP1R12A, RRAS, THYN1, ZCCHC17, NUDT1, RPS5, SYPL1, ANXA8L1, PDCD1, ABCE1, LRATD2, SPINT2, ETV1, LITAF, SCRN1, SGSM3, CHMP4A, PDIA3, SPICE1, CPB2, BEX3, CIT, STX4, COL8A1, MICAL1, DCTN2, FOS, ALOX12, CRYZ, DOCK7, GNAI2, RTN4, DOK4, GALM, ARF3, PRSS23, SCP2, PDK4, MME, SERPINE2, SMC5, CCNG1, SEC31A, RPL22L1, ZEB2, EEF1G, SFRP2, TM4SF5, FAN1, MATR3, VMP1, PLEKHM2, CALU, CFL1, PRSS8, GPD1, HSPA5, MBTD1, ZDHHC1, SH3BP2, RPS27A, ALB, RPSA, ZCCHC14, COL1A1, ASAP3, ELL3, R3HCC1, EIF3G, ACP3, EFEMP1, RPS21, RBM3, PABPC1, FGB, RPS23, GSTA1, CYP2E1, CLEC4E, ANKFY1, ARHGAP22, ZMAT3, EPB41L2, MAP1B, TOR1AIP2, RAB11FIP4, GNAI1, ACSBG1, THBS1, ECM2, SYNCRIP, CCPG1, NPHP3, BUD31, MYH1, ABCC2, SAR1B, PLSCR3, RANBP1, FAM162A, HLA-DRA, AKR1D1, MEX3C, NDRG2, F5, CELSR2, MYH11, ARPC4, PDCD6, DST, CBR1, TFRC, PDLIM7, PINK1, PGAP6, SIRT2, HBE1, RPS27, CALD1, LRRC59, PTPN11, TAF9, ST3GAL3, RPL9, PLG, M6PR, CHIC2, ALCAM, BNIP3L, GALNT14, IMPDH2, PCSK7, GOLT1B, GLS, MCRS1, NEXN, OAZ2, RBMS1, ZBTB39, GPC1, SERPINC1, SLC39A6, ACTG1, DEK, MYOF, EPHX2, KCTD1, RBPMS, MXRA5, KANSL1L, CDCA7L, ADAMTS9, TSPAN3, KLF1, CDK4, PENK, PLEKHF1, RPS4X, LAPTM5, FETUB, CRTAP, OR52I2, STARD8, TPST1, RPL12, SERPING1, CDV3, RNH1, MRPS17, NPM1, SH3D19, PI3, SDCBP, DPH6, HGD, TXNL1, AIMP2, PTBP3, HLA-DQB1, CHMP5, INPP1, APOH, GSTO1, GFI1B, RFTN2, PRKAR2A, CDH16, DECR2, LGALS8, MAP4K4, COL14A1, TIMP2, APP, LGALS1, CTSK, EPB41L1, SLC22A1, TMEM165, EMC10, SMOX, BCKDK, GMFB, TUBB, PKD2, SH3TC2, FMO1, NHERF1, RPL36A, REXO2, ARF4, CDH11, C1orf21, SLC34A1, AEBP1, RNF31, FCN1, VTN, ORAI3, DCN, FADS6, PAPOLA, MEP1B, RPS9, PIP4K2C, WDR73, MCM5, CAT, AKIRIN2, AKAP11, ORC6, RCAN1, CEBPA, ATP13A3, EPS15, NME2, MED1, UNC13C, LTBR, EVI5, LIF, CGGBP1, TAGLN, EMP1, TAX1BP1, WARS1, TYMS, ARL2, SELENON, VGLL3, LSP1, UTP14A, RHPN2, RPL24, CKMT1A, GTF2H1, SLC71A2, CAV1, BMP1, PDZK1IP1, ARVCF, RPS2, ARPC3, IHH, FSTL1, EDC4, NIT2, SPSB2, ALDH1A1, NXNL2, THAP2, ATXN7L3, DCBLD2, COL5A2, ZYX, ECHS1, ATAT1, ESYT2, ACTC1, ARID5A, KLHDC8B, CLDN11, STX17, F9, ALDOA, DSP, RHOF, ARHGAP21, CLDN3, LGR4, ST6GAL1, SLC26A6, CES3, AP3S1, MEMO1, SPARCL1, RABGAP1, PCM1, SLC16A4, MST1, RPL29, MIOX, CLIP2, ADORA3, RYK, PALLD, TUBA1B, FOXP1, ACP2, RPL3, CEBPD, BAIAP2L1, NEUROD4, EIF3D, NAP1L1, MAOA, PTPN13, TSPAN18, SLC1A1, DPAGT1, RPL5, TST, PHLDA3, RPL34, MMP2, URM1, NOTCH2, FARP1, MAP2K3, CDC42, ASPN, BASP1, DRAM1, CTSH, GRAMD1C, XPO1, DCAF5, ABHD14B, AFDN, NCOA5, OTUD5, SF3A3, ANXA1, HTRA3, ECM1, DYNLL1, SEMA3C, EIF1, HPN, POGLUT2, KTN1, SQLE, IPO7, GORASP1, RPL26, ANXA2, PLA2G12B, COX5A, SMPX, SASH3, CTSA, FOSL1, KPNB1, SCPEP1, CYP2A13, LYZ, THOC7, PIGR, OR1M1, CD47, PAH, TUBA1C, RPS17, DALRD3, VPS26A, PSAT1, IL17RB, ACTA2, RARRES2, FASTKD4, PGM2, RAB2A, YAP1, UCHL1, STC2, ERCC1, AFAP1, DCX, ITIH3, PIK3R1, BHMT, SLC38A2, THBS2, NPC1, TPM4, CCT2, GTF2E2, TRUB2, ATP2A3, MYO1D, HSD17B11, GHR, CMTM3, ZNF768, EGR1, ARSK, RPL19, SLC22A7, CDAN1, VIM, DMBT1, RPL28, BPI, CPS1, PDLIM5, PNKD, LYVE1, SELENOP, CNRIP1, COL2A1, HSPA4L, ADM, APOE, OCA2, AQP1, BET1L, DHX15, CSF3, GNGT1, RPL15, APOA4, HSD17B6, RPL7, KPNA4, CKS2, LXN, RIOK3, ZNF569, PDCD11, APOC3, DAG1, TXN, CARD6, CD19, CCN1, RGS3, ACACA, ABCB11, CD164, CALM2, HSBP1, PGAM2, DUT, FBXO22, STX18, RPS15, NDOR1, SLC25A3, HK1, MSANTD4, SEPHS2, ACTR2, BDH2, HACD4, LECT2, DYNC1I2, FCER1G, SNRNP27, MID2, CKAP4, EEF1E1, MYO5A, CDC42EP3, KIF5B, GNB4, RPL37A, CAVIN1, TMEM167B, GNG12, ATG3, ENPP6, MAP3K20, LUM, NCKAP1, JCHAIN, PLEKHG2, PGD, RNASEH2B, DAPK3, UVRAG, HSPG2, GUCA2A, IGF2R, HTRA1, GSTK1, DENND2B, CYRIB, UROC1, A2M, TCP11L1, DPYSL3, ZNF592, NUTF2, FABP2, CAST, CCND2, RAB1A, CSDC2, ZNF551, DUSP1, GC, TMED5, DPEP1, DYRK1A, KLHDC8A, UBE2N, TMEM11, GBA1, CPNE8, RCN1, B4GALNT1, FXR1, PLEKHJ1, ETNPPL, CLIC1, TARP, EFEMP2, SPI1, GAMT, GPX3, RPL4, NIPSNAP1, FRMD4B, TEAD1, APCS, RARA, TLN1, LDHA, PTS, LOXL2, ELF3, ABCG2, ASTN2, MTMR2, HDAC6, DLG5, RBBP9, KARS1, VAPA, DSTN, CNR1, PROS1, C4B, COL1A2, ZFP36L1, AVPR2, MTMR6, ATP5MK, PCNA, RAB18, POMT1, ANXA5, CYBRD1, BROX, EPAS1, KLF6, PTPN6, SLC44A4, ESD, NAA50, MCM2, WSB1, USP13, RPL39, LUC7L3, CDO1, GSTM1, DUSP6, DNAJB4, PSMD7, NOSIP, TPI1, CBFB, DBP, CNN2, AP1S2, LPP, RBFOX2, FOLR2, PABPC4, P2RX4, MKNK2, MPIG6B, ZNRF3, MED29, NXN, ADAM9, ELK3, ALDH16A1, OPRM1, RUVBL1, ACTG2, PIGQ, RANBP3, RCN2, MED21, ABLIM1, RRAGC, DZIP1, ANAPC5, CFH, CCL2, HSDL2, COL6A1, FMO5, MGST1, PCED1A, CTSL, HBB, CFI, NPTN, PDGFRB, RPS6KA1, TMEM38A, CINP, JPT1, TNK1, FKBP1A, LTB4R, ANP32B, RCC2, PARVA, ARL8B, CAMK4, AMD1, XIRP2, VPS35, CPNE1, HPD, PLS3, SLC2A1, TTYH1, HLA-A, LEPROT, KIAA0930, SOX4, ACY1, MSN, XAF1, SMPDL3B, RAP1B, GNB2, PSMD5, SSR4, RRP9, KCNE4, TBCA, YWHAH, ACTN1, PRDM5, SLC33A2, TXNIP, IRF2BPL, MT1A, PSPH, JAML, IGF1R, RPH3AL, PPT1, GCDH, ARPC5, VPS37B, EFNA1, FABP1, EMP3, IL6, ENTPD5, GTPBP1, PRKAR1A, GATM, LARP6, ASF1B, PLAC9, GRB7, CNNM4, FGF7, ACCS, CD74, TIE1, TFG, TBC1D13, MAOB, ESR1, KAT2A, AMMECR1L, XPNPEP2, FERMT2, C1QB, MAN2B1, PRAF2, CAPN2, COL6A3, RSU1, AHSG, RAG2, PLXNA2, DNAJC13, HHIPL2, DENR, SELENOH, CYP3A4, RPL7A, LAMC1, HNRNPF, ATF4, VAT1, P3H1, ITIH2, CA5B, CTH, TAX1BP3, PPP1R3B, GRAMD1A, TUBB2B, AVPI1, SGCD, CNMD, KANK2, UAP1, VARS1, BHLHE40, PCOLCE, EIF3E, TUBA1A, CAPRIN1, SNX5, SLC15A2, CHPT1, RNPC3, ARL6IP5, POLDIP3, CAPG, BTG3, SCRN2, RNF215, PWWP3B, SERBP1, ARHGDIB, SUPT4H1, TMEM123, JUNB, AIFM2, PGAM1, ABI1, EEF2, MFAP3L, AGXT2, ANXA7, CTSD, STRAP, RBP4, TMEM97, YIF1A, OLA1, DDX3X, EEF1A1, HUS1, GALP, TRIO, HBA2, YWHAZ, ARMH4, PYGM, RPS8, STAT1, APOB, SPARC, HCK, CA2, RACK1, FNDC3B, MRPS9, TMSB4X, SSH1, FHL2, DGAT2, XPC, FBP1, FGA, C1QBP, UQCR11, CEP76, SELENOI, PRP4K, IRF1, HIBADH, LTBP1, CYP2C19, AKAP12, RAP1GDS1, RPL41, WDR25, SERPINA3, ZWINT, VCAN, IQGAP2, GUCD1, ACSL1, ID3, FHIP2B, PREP, ASIC3, ARHGEF2, CYB5A, ARG1, CXCL12, RPL18A, HCCS, TDP2, RNF128, PTGR2, GYG1, ZNF362, MMP14, C7, C3, CCN2, RDH16, ZFAND5, DDX54, CYP2C18, LTBP4, RPL17, ITGA5, FAH, ENPEP, PRKCD, NACA, KCNN4, PGK1, MARCKSL1, EPHX1, EIF4G2, TF, TSKU, RBBP4, SERPINH1, SERPINA1, ESAM, TTLL4, RAC1, CD63, ATF6B, CCNG2, KPNA3, GLMP, NUDT21, PMAIP1, FCGR3A, DESI2, EPHB6, OAS2, CCDC185, APOA1, LMNA, GJA1, DYNC1LI1, HAX1, CSNK2A1, CFLAR, SGCE, CD82, CHRM2, NKAP, C1QA, YWHAQ, SLC35G6, PCOLCE2, THUMPD3, HSPA8, PLVAP, PSMC6, ADIPOR1, RNASE4, SNX9, RND3, OCLN, C1R, SLC7A7

Column: pone.0032481.s014.xlsx-Sheet_1_DEG_ASC_vs_BMSC_FDR0_05-Gene_Symbol
Caption: FDR P-value ≤0.05 with relative functional analysis are reported in file S1, S7 and **S9**  Functional analysis of DEG between BMSC and ASC during the whole differentiation considering an overall tissue effect with FDR ≤0.05. The excel file contains 14 sheets: “Sheet 1 DEG ASC vs BMSC FDR0.05” complete list of DEG; “Sheet 2 Funct chart all FDR0.05” functional chart analysis results from DAVID of DEG between ASC and BMSC; “Sheet 3 Funct Clust all FDR0.05” functional cluster analysis results from DAVID of DEG between ASC and BMSC; “Sheet 4 IPA func all FDR0.05” functional analysis results from Ingenuity Pathway Analysis of DEG between ASC and BMSC; “Sheet 5 Effect func all FDR0.05” effect on function analysis of functions significantly enriched in Ingenuity Pathway Analysis of DEG between ASC and BMSC; “Sheet 6 IPA path all FDR0.05” pathways analysis in Ingenuity Pathway Analysis of DEG between ASC and BMSC; “Sheet 7 Funct chart DEG>ASC” functional chart analysis results from DAVID of DEG more expressed in ASC vs. BMSC; “Sheet 8 Funct cluster DEG>ASC” functional cluster analysis results from DAVID of DEG more expressed in ASC vs. BMSC; “Sheet 9 IPA Func DEG>ASC vs BMSC” functional analysis results from Ingenuity Pathway Analysis of DEG more expressed in ASC vs. BMSC; “Sheet 10 Effect funct DEG>ASC” effect on function analysis of functions significantly enriched in Ingenuity Pathway Analysis of DEG more expressed in ASC vs. BMSC; “Sheet 11 IPA Path DEG>ASC vs BMSC” pathways analysis results from Ingenuity Pathway Analysis of DEG more expressed in ASC vs. BMSC; “Sheet 12 Funct chart DEG>BMSC” functional chart analysis results from DAVID of DEG more expressed in BMSC vs. ASC; “Sheet 13 Funct cluster DEG>BMSC” functional cluster analysis results from DAVID of DEG more expressed in BMSC vs. ASC; “Sheet 14 IPA Path DEG>BMSCvASC” functional analysis results from Ingenuity Pathway Analysis of DEG more expressed in BMSC vs. ASC.(XLSX)  Click here for additional data file
Genes (482): CHIC1, RPL5, YWHAQ, MARCKS, MED29, ABHD6, SELENOP, EYA1, UVRAG, TSPAN33, SLC23A2, TMEM123, HMG20B, SLC44A1, MCF2L, WNT5A, DAB2, BBLN, TSPAN16, PAICS, RRAS2, ZNF106, VPS29, PEX5, PEG10, PROS1, PKIB, CPNE8, CPLANE2, PCDH7, SECISBP2, RAB18, PKIG, SYNGR2, SAMD4A, DHRS1, POSTN, AMOTL1, MSN, SPTBN1, CCNG1, SMAP2, KPNA1, AUH, TGFBI, FBXO6, ALAD, RIPOR2, INPP1, TBCA, ISY1, XPC, CELF2, PEX19, FNDC3A, CD86, MYH10, NPR1, HMGA1, PLPP2, CXCR4, ABLIM1, NECTIN2, EIF3J, CNDP2, DHX34, CALD1, ARHGEF25, ATXN1, CXCL12, ZBTB7C, GNG12, YWHAH, CYP27A1, SYNE1, UBA1, S100A11, ENPP1, EML4, NUDT4, S100A2, LRIG1, EFEMP1, LUM, CDKN1C, CTSH, SDC2, FBLN5, ARHGAP1, PXMP4, MFSD12, PLPP1, DDT, ZRANB2, PLPPR2, LALBA, SCNN1B, GLTP, AMOTL2, FAH, IGF1R, CCDC50, GTF2H1, PEX14, SEPTIN6, ARMH4, OTUB2, ALDH2, ABCB1, DDR1, LIMS2, PACSIN2, QPCT, COL14A1, C12orf57, SPP1, C1R, FGD1, GLO1, GNG11, DNAJB6, PRKAR2A, FAM162A, SEMA3A, CCNL2, GTF3C1, SERPINB6, HNRNPA3, CALM1, FOXO1, AURKA, CPM, SLCO3A1, VPS18, TSPAN7, TIMP3, PSME1, OSBP, DUSP1, RBL1, PTGS1, CHST10, TRIB2, CCT6A, DENND4B, DSTN, ANGPTL2, MTHFD1, TMEM47, CXCL2, XRCC1, FMOD, FLNA, IRF2BP2, TSPYL5, ZNF677, RPL26, CSE1L, PLA2G3, IBSP, TBC1D1, SYNPO2, NPEPPS, GATA3, ERAL1, SCAP, MCTP2, SH3PXD2B, RPL37, AGMAT, ITGAV, FABP3, NR2F6, PRKAG2, RNPC3, SLC25A22, CIAO1, NCOA4, EMILIN1, CRYL1, PTMA, PTOV1, SDHB, GSN, CCN1, ST3GAL5, CRTAC1, PWWP3B, CCT2, COL3A1, ITGA5, IL13RA1, LHFPL6, TOM1, TMED10, LIMCH1, UGCG, MXRA7, HNRNPDL, ANXA8L1, MCMBP, TNC, TJP1, GYS1, IVNS1ABP, MYLK, HTR1B, ITIH3, CPT1B, ZBTB4, TNF, ARID5A, RCAN1, MXRA8, ORMDL1, HNRNPA2B1, DEPTOR, RPS20, ZNRF1, HSBP1, EEF1B2, GYG1, ME2, ADAMTS1, MAP3K20, ELOVL5, PSENEN, GRAMD2B, CD164, SLC25A37, ZC3HC1, SYT2, ERP29, RAC1, CLCNKA, BRINP2, HOXA10, NBL1, MTHFS, CYB5B, DPEP1, REXO2, TOB1, MFAP5, GPX7, ARF3, PTGIS, MGLL, CHD7, CCNK, CHST2, CDC14B, CAMK2G, SEMA3C, MGAT4A, TUBA1C, HTR2A, ESR1, ZNF202, SLC1A1, RPS15A, PELI1, NEXN, GLUD1, ZBTB38, CENPL, GDAP1L1, THBS1, PDPN, PGM1, ID3, NCBP2, SLC12A2, LHFPL2, SUCLA2, CS, FGFR4, MICAL2, LIMK2, MTFR1L, ZFAT, ID2, KRT33B, PITX1, ACTRT2, PCSK1, NDUFAB1, GALP, MRPL55, AFTPH, AFMID, COL4A1, PIANP, NNT, CAPNS1, HDGF, BUB3, PTPRD, TMEM61, VCL, CSRP1, KCNJ5, PRDX6, TGFBR3, RYR3, GATA6, PARD6A, UBE2D1, ANKRD1, SERF2, ACTC1, HSPG2, DUSP6, ATG7, PCF11, NFIB, MED1, DOK4, PGGHG, RPL14, GNMT, PDLIM7, LNX1, S100A13, P2RY1, LHX6, PTPRM, CENPP, MRPS31, MEDAG, SLC49A4, LARGE1, ACTA2, CUL1, DKK3, HRG, FBLN2, VARS1, DNAJB4, ARHGEF7, IGFBP5, PELI2, PBXIP1, KIF5B, MORC2, ST3GAL2, PEBP1, PTEN, COL16A1, ACAA2, SCP2, EEF1A1, RSAD2, PSAT1, PDIA2, RAB3IL1, NECAB3, SFRP2, SCG5, GSTA4, ARPC5, PDK2, LRBA, SSH3, PRUNE2, KLHL18, PMM1, SLC8A1, RPS27A, MAPKAP1, SELENOM, STK38, CRYAB, SH3BGR, PGF, CHRNG, PRKAR1A, JAK1, FN1, FLNB, ADSS2, ATP7B, TMEM26, TOP3B, GABARAPL2, ELN, TWF1, SUCLG2, DNAJC21, NETO1, WIZ, PALLD, PCP4L1, ZNF79, AAK1, FZD1, TMSB10, MAN1A1, HOXA9, EIF3E, OXCT1, CD24, BBS9, PNKD, SFPQ, MRPL4, PPM1F, RPL22, PFN1, OAF, RPS2, RHOB, TRAM1, SLC39A5, SPATS2, ITM2C, PTPRF, NSMCE4A, FKBP1A, MPC1, VMP1, GABBR2, PAPSS2, SEC14L1, LYVE1, ORMDL3, MPZ, KRT8, PREB, DCN, MAN2A2, BAZ1A, DNM3, ACSL5, MYO18A, ITGB1, UBE2O, CLK4, CMTM4, C1orf198, GJA1, MLLT3, CFH, CISD1, GTF2IRD2B, TMEM119, DLEC1, RNASE4, MYL9, PCBD1, RNF130, RTN4, SH3KBP1, ELF3, VEGFA, GBE1, FAM13A, ANKZF1, NT5C2, PDCD11, TNRC6A, SDC4, LAS1L, EGR1, CTSS, PRXL2A, TLN1, INHBB, TNFAIP1, DTX3L, RPP40, ARRDC1, TPM4, ALDH9A1, LMAN2L, ZNF608, NOS2, PHYH, SHTN1, GMCL2, FBLIM1, PXN

Column: pone.0032481.s015.xlsx-Sheet1_Markers-Unnamed_1
Caption: discussion for finding specific adipogenic and osteogenic markers is reported in file S1 and **S10**  Complete list of markers for osteogenic and adipogenic differentiation with relative functional analysis. The excel file contains 15 sheets: “Sheet1 Markers” complete list of markers; “Sheet2 David adipog markers” functional analysis of overall adipogenic markers; “Sheet3 David osteog markers” functional analysis of overall osteogenic markers; “Sheet4 David adipog markers ASC” functional analysis of adipogenic markers in ASC; “Sheet5 David osteog markers ASC” functional analysis of osteogenic markers in ASC; “Sheet6 David adipog marker BMSC” functional analysis of adipogenic markers in BMSC; “Sheet7 David osteog marker BMSC” functional analysis of osteogenic markers in BMSC; “Sheet8 David adipog markers 2dd” functional analysis of adipogenic markers at dd2; “Sheet9 David adipog markers 7dd” functional analysis of adipogenic markers at dd7; “Sheet10 David adipog markers 21dd” functional analysis of adipogenic markers at dd21; “Sheet11 David adipog mark 7–21dd” functional analysis of adipogenic markers between 7 and 21 day of differentiation; “Sheet12 David osteog marker 2dd” functional analysis of osteogenic markers at dd2; “Sheet13 David osteog marker 7dd” functional analysis of osteogenic markers at dd7; “Sheet14 David osteog mark 21dd” functional analysis of osteogenic markers at dd21; “Sheet15 David osteog mark 7–21dd” functional analysis of osteogenic markers between 7 and 21 day of differentiation.(XLSX)  Click here for additional data file
Genes (29): PCYT1A, CD24, EDN1, FTL, DBI, SCD, GNB4, SLC40A1, FABP5, FABP3, PEX11A, FAM13A, JCHAIN, ARL6IP1, BTG2, PRKAR2B, TXNRD1, SUZ12, UROS, NQO1, AQP3, ANTXR2, MYC, DRAP1, CHGA, TC2N, PLPP3, CXXC1, ZFAND5
